Source: Rummagene, which extracts columns of genes from supplementary tables. Genes are given as human symbols even where the study used another organism, and not in the table's order.

Genes (23): AKT1 APC ATM BRAF CDKN2A CTNNB1 EGFR ERBB2 FLT3 KRAS MET MYC NFKB1 NRAS PDGFRA PIK3CA PTEN PTGS1 PTGS2 RAF1 RET SMAD4 TP53
Column: genes-15-01257.nxml-Table_5-Gene_Set_Enrichment_Analysis_Summary

Paper: PMC11508137
